Gene lists read by software from the paper's tables and supplementary files (Rummagene). Names were converted to human gene symbols, whatever the organism studied; row order is not kept.

Genes (986): A1BG, A2M, ABCA1, ABCB8, ABCC3, ABCD1, ABHD17A, ABI3, ABL2, ABRACL, ACADM, ACAT2, ACO1, ACO2, ACOT13, ACP5, ACSL4, ACTN1, ACTR1B, ACTR3, ADAM15, ADGRE5, ADO, ADRA2B, ADSS2, AFAP1L1, AHDC1, AHNAK, AIG1, AK8, AKAP13, AKAP6, AKIP1, AKR7A2, ALAS1, ALCAM, ALDH1A2, ALDH3B1, ALDH5A1, ALPK3, AMZ2, ANKH, ANKRD36C, ANKRD9, ANXA11, ANXA2, AP3S1, APLP2, APOC1, APOC2, APOO, APP, AQP9, ARAP2, ARF1, ARHGAP10, ARHGAP21, ARHGAP25, ARHGAP5, ARHGEF2, ARHGEF40, ARID3A, ARID5A, ARL1, ARLN, ARMC9, ARMCX3, ARPC1B, ARPC2, ARPC5L, ASAP1, ASPH, ASPHD1, ASTN2, ATF3, ATG4B, ATL1, ATOSB, ATP13A3, ATP1A1, ATP2B4, ATP5F1E, ATP5MC1, ATP5MC3, ATP5PF, ATP6AP1, ATP6AP2, ATP6V1B2, ATP6V1D, ATP6V1H, ATP9B, ATRAID, BACE1, BAG3, BAIAP2, BAZ1B, BBLN, BCAP31, BCAR3, BCAT1, BCL2L1, BCL7A, BCL7C, BLOC1S1, BMERB1, BMP1, BOLA3, BSG, BTBD1, BTRC, BZW1, C11orf24, C12orf75, C15orf40, C19orf12, C1QTNF4, C1orf54, C5AR1, CA2, CAB39L, CALCOCO1, CALM3, CALR, CAMK2B, CAMK2D, CARMIL1, CASS4, CAVIN1, CBLB, CBR3, CCDC6, CCDC71L, CCDC85B, CCDC88A, CCL22, CCND1, CCND2, CCND3, CCNY, CD109, CD164, CD276, CD2BP2, CD300C, CD300LB, CD36, CD52, CD63, CD68, CD84, CD9, CD99, CDC123, CDC42BPB, CDH23, CDK18, CDK5, CDKN2A, CELF1, CFAP36, CHD1L, CHD4, CHD9, CHI3L1, CHIT1, CHML, CHMP2A, CHST15, CINP, CITED2, CKAP4, CLU, CMAS, CMC1, CNBP, CNOT12, CNRIP1, COL8A2, COPA, COPG1, COPZ2, COX5B, COX7A2, COX7B, COXFA4, CPEB2, CPM, CPNE2, CPT2, CRABP2, CREB3, CSGALNACT1, CSGALNACT2, CSNK1G3, CSRP1, CSTB, CTNNAL1, CTSB, CTTN, CXXC5, CYGB, CYP19A1, CYSTM1, CYTH4, DAD1, DBI, DBN1, DCSTAMP, DECR1, DEF8, DEMA1, DENND2B, DENND4C, DENND5B, DESI1, DGAT1, DGKH, DGKZ, DHCR24, DHRS11, DHRS7, DHRS9, DIAPH1, DLGAP4, DNAJC4, DNASE1L1, DNTTIP1, DOCK3, DOCK5, DOK1, DOP1B, DOT1L, DPM3, DPP4, DST, DUSP14, DUSP18, DUSP2, DUSP5, DUSP6, DUSP7, DYNLL1, DYRK2, ECM1, EFNB1, EFR3B, EGR2, EIF4E, EIF4G2, EIF5, EIPR1, ELAVL4, ELOC, EMILIN1, EMILIN2, EMP1, ENC1, ENDOD1, ENHO, ENTPD1, EPB41L1, EPN2, EPS8, ERLEC1, ERV3-1, ETHE1, ETNK2, EVL, F3, FABP3, FABP4, FABP5, FAIM, FAM114A1, FAM120AOS, FAM13A, FAM13B, FAM162A, FAM20A, FAM20C, FAM89A, FAM89B, FANCA, FBP1, FBXO32, FCMR, FDX1, FEM1B, FERMT3, FFAR4, FGD4, FGFR1, FGL2, FGR, FHL1, FKBP1A, FKBP2, FLNA, FLNB, FLT1, FMN1, FNIP2, FRMD4B, FTL, FUT8, FXYD1, FYN, FYRD1, G6PD, GABARAPL2, GAL, GALM, GALNS, GALNT1, GALNT12, GALNT2, GALNT7, GCHFR, GCLC, GCSH, GDF15, GDI1, GEM, GFOD1, GGCT, GIPC3, GIT1, GLDN, GLIPR1, GLIPR2, GLRX2, GLS, GM2A, GMFB, GMFG, GNG7, GNGT2, GNS, GOLGA3, GOLGA7, GOLGA7B, GPAT2, GPAT3, GPC4, GPD1, GPRIN3, GPX3, GSN, GSTM4, GSTO1, GUK1, GUSB, H6PD, HAAO, HAVCR2, HCFC1R1, HCST, HDAC7, HDAC9, HDLBP, HECTD1, HIGD1A, HILPDA, HINT1, HIVEP2, HIVEP3, HK3, HLA-B, HLX, HM13, HMG20B, HMGCR, HMGN3, HPCAL1, HPGDS, HS2ST1, HSD3B7, HSPB7, IARS1, ID2, ID3, IFI27L2, IGF2BP3, IGFBP6, IL1RN, IL27RA, IL4R, IL6R, INHBA, INPP5F, INPPL1, INTS10, IQGAP2, IQSEC1, ISM1, ISYNA1, ITGA3, ITGA5, ITGA6, ITGAE, ITGAM, ITGAX, ITGB1, ITGB1BP1, ITGB2, ITGB5, ITPKB, ITPRIP, IVNS1ABP, JADE1, JARID2, JUN, KANK3, KCNJ1, KCNMA1, KCNN4, KCTD7, KCTD9, KDELR2, KIAA0040, KIAA0930, KIF1B, KIF22, KIF2A, KLF9, KPNA4, KRTCAP2, LAGE3, LAMTOR2, LASP1, LAT, LCP1, LDLRAP1, LENG8, LGALS1, LGALS3, LGALS9, LILRA2, LILRB3, LILRB4, LIMA1, LIMD2, LIMK1, LIMS1, LINGO1, LIPA, LITAF, LMAN1, LOXL3, LPL, LPP, LRCH1, LRIF1, LRP12, LRRC8A, LRRC8B, LRRFIP1, LSM4, LSP1, LSR, LTBP3, LYPD1, LYRM9, MAFF, MAGED1, MAN1A1, MAN1C1, MANF, MAP1A, MAP2K1, MAP2K3, MAP3K11, MAP3K5, MAP4, MAP4K3, MAPK13, MAPKAPK3, MAPKAPK5, MAPRE2, MARCHF2, MATK, MBOAT1, MCOLN3, MCU, MCUR1, MDFIC, MDH1, MEF2D, MELTF, MESD, METRNL, MFHAS1, MFSD12, MFSD6, MGAT4B, MGLL, MGST1, MGST2, MICAL2, MICAL3, MICALL1, MICALL2, MICOS10, MIDN, MITF, MLLT11, MMAB, MMP12, MMP19, MMP24OS, MMP9, MMS19, MOSPD1, MPC1, MPC2, MPV17, MRAS, MREG, MRPL14, MRPL15, MRPS30, MSANTD3, MSI2, MSMO1, MSR1, MT-ND1, MT-ND4, MT1E, MT1G, MT1X, MT2A, MTCH2, MTFMT, MTFR1L, MTHFD1, MTIF2, MTPN, MVD, MYBPH, MYL6, MYL9, MYO1B, MYO1E, MYO1F, MYOF, MYOZ1, NAA10, NABP1, NACC1, NBDY, NCAPH, NCEH1, NCKAP1, NCS1, NCSTN, NDEL1, NDRG1, NDRG2, NDUFB2, NDUFB3, NDUFB5, NDUFB6, NDUFB9, NDUFS3, NDUFV1, NECTIN2, NEK6, NENF, NES, NFKBID, NFKBIE, NIBAN2, NMB, NOS1AP, NR1H3, NR4A3, NRBF2, NRBP1, NRCAM, NRGN, NRIP3, NRP1, NRP2, NSF, NSMCE1, NTAN1, NUDT22, NUMB, OPN3, OSBPL8, OSBPL9, OSCAR, OST4, OSTC, OTUD4, OTUD7B, OXR1, P4HB, PABIR1, PALLD, PAPSS1, PAQR5, PARP1, PCBD1, PCM1, PDE3B, PDE8A, PDGFA, PDIA4, PDLIM4, PDSS1, PDXK, PEA15, PEF1, PEX10, PGAP6, PGBD5, PGM2, PGM2L1, PGP, PHACTR2, PHETA1, PHLDA1, PHLDA3, PI4K2A, PI4KA, PIGT, PIK3CB, PIN1, PINK1, PLA2G7, PLAUR, PLBD1, PLCB2, PLCD1, PLCG2, PLCL1, PLEK, PLEKHA1, PLEKHJ1, PLEKHO1, PLEKHO2, PLGRKT, PLK3, PLPP5, PLXNC1, PNP, PNPLA6, POC1B, POLR3GL, POPDC3, PPARGC1B, PPDPF, PPFIBP1, PPIC, PPM1M, PPP1R14B, PPP2R1A, PPP2R3A, PRADC1, PRAG1, PRAM1, PRDX6, PRKACB, PRKAG2, PRKAR1A, PRKCA, PRKCB, PRKCH, PRKX, PRPS1, PRR5, PRXL2A, PSAT1, PSD3, PSEN2, PSTPIP1, PTPMT1, PTPN22, PTPN6, PTPN7, PTPRA, PTPRJ, PTS, PURB, PXN, RAB11FIP4, RAB1A, RAB20, RAB31, RAB38, RAB40B, RAB5IF, RAB7B, RABGEF1, RABL6, RAC2, RALBP1, RAMP1, RAP1B, RAP1GDS1, RARRES1, RASA1, RASAL2, RASGRP1, RASL10A, RASL11B, RASSF3, RASSF4, RBMS1, RCAN1, RCBTB2, RCN2, REEP1, REEP3, REEP5, RER1, RFLNB, RGCC, RGS2, RHBDF2, RHOB, RHOBTB2, RHOC, RHOF, RMDN2, RMDN3, RNF19A, ROCK1, ROCK2, RPS6KA3, RTCA, RTL8A, RTL8B, RTL8C, RTN4RL2, RUBCNL, RYK, S100A11, S100A13, S100A6, SANBR, SCARB2, SCD, SCG5, SCRN1, SDC1, SDC2, SDHC, SDHD, SDS, SDSL, SEC11C, SEC14L1, SEC14L2, SEC61B, SEL1L, SELENOH, SELENON, SEMA3C, SEMA7A, SEPTIN11, SERF2, SERTAD2, SEZ6L2, SFXN3, SH2B2, SH2B3, SH3BGRL, SH3BGRL3, SH3GLB1, SH3RF3, SH3YL1, SHB, SHOX2, SIL1, SLAMF7, SLAMF9, SLC12A6, SLC15A3, SLC16A1, SLC17A5, SLC1A4, SLC26A11, SLC27A3, SLC29A3, SLC30A1, SLC30A3, SLC35E4, SLC36A1, SLC37A2, SLC39A10, SLC39A13, SLC43A3, SLC44A1, SLC44A2, SLC48A1, SLC49A3, SLC66A3, SLC6A12, SLC6A8, SLC7A8, SLC9A7, SLC9D1, SLCO2B1, SMIM14, SMIM3, SMIM30, SMPD1, SNAI3, SNAP29, SNF8, SNX10, SNX24, SNX5, SNX6, SOX4, SPAG9, SPARC, SPATA13, SPATS2, SPHK1, SPINT1, SPNS1, SPOCD1, SPON2, SPR, SPRED1, SPRY2, SPSB1, SPTAN1, SQOR, SRD5A3, SSR3, ST14, ST3GAL5, ST3GAL6, ST6GAL1, ST6GALNAC4, STAC2, STARD4, STIP1, STMP1, STX2, STX4, SUCNR1, SYNGR1, SYNJ2, SYNRG, SYP, SYT11, TAB2, TACSTD2, TATDN1, TBC1D1, TBC1D8, TCIRG1, TCTA, TCTN3, TDP2, TECR, TEX2, TEX261, TEX264, TFPI, TGFA, TGFB1, TGM2, THRA, TIAM1, TIE1, TIGAR, TIMCC, TIMM17A, TIMM8B, TIMP2, TIMP3, TIPE1, TIPE3, TJP1, TLE5, TLN1, TLN2, TM4SF19, TMA7, TMC6, TMED3, TMEM107, TMEM117, TMEM134, TMEM164, TMEM219, TMEM43, TMEM63A, TMEM63B, TMEM70, TMEM91, TMSB10, TMT1B, TMX4, TNFRSF11A, TNFRSF12A, TNFRSF1B, TNFRSF21, TNFSF14, TNFSF15, TNIK, TNNI2, TNS3, TOB1, TOMM40, TP53I3, TPD52L1, TPM2, TRAF5, TREM2, TRIM2, TRIM33, TRIM54, TRIOBP, TRMT1, TRPV2, TSC22D1, TSEN34, TSPAN17, TTC3, TTC39B, TUBA1A, TUBA4A, TUBB6, TWSG1, TXNDC17, TXNL4A, TZMP1, UBASH3B, UBL3, UBL4A, UBTD1, UBXN6, UCHL1, UCHL3, UCP2, ULBP2, UPP1, UQCR11, UQCRQ, USP12, USP2, UXS1, VGLL4, VIM, VKORC1L1, VMAC, WARS1, WASF2, WDFY4, WDR41, WFS1, WWTR1, XIAP, XPC, YIF1A, YIPF2, YKT6, YWHAQ, YWHAZ, ZBTB21, ZBTB43, ZBTB7C, ZCCHC17, ZDHHC24, ZEB1, ZFAND2A, ZFYVE21, ZMYM3, ZNF366, ZNF385A, ZNF430, ZNF675, ZNF677, ZNF697, ZNF706, ZNF714, ZNF804A, ZNFX1, ZYX
Column: pnas.2123476119.sd04.xlsx-Dataset_4B-Differentially_expressed_genes_of_MGLs_and_microglia_in_organoid_vs_clusters_of_Popova_et_al_ex_vivo-activated_microglia

Genes (88): ADAM28, AIF1, ARHGDIB, ARL6IP5, ATP2B1, BTG2, C1QA, C1QB, C1QC, C3AR1, CCL2, CCL20, CCL3, CCL3L1, CCL4, CCL4L2, CCL8, CD14, CD48, CD74, CD83, CH25H, CLEC7A, CST3, CTSC, CTSH, CXCL8, CYBB, DUSP1, EDN1, EGR1, EGR3, EMP3, FCGR1A, FCGR3A, FPR1, G0S2, GADD45B, HIF1A, HLA-DPA1, HLA-DRA, IER2, IER3, IFNGR2, IGF1, IL1A, IL1B, ITM2B, ITPR2, JUNB, LACC1, LAT2, LST1, LYN, MARCKS, NAMPT, NCF1, NFKBIA, NFKBIZ, NR4A1, OLR1, OTUD1, PNRC1, POU2F2, PRELID1, PTGER4, RCAN1, RGS10, RNASET2, RPL31, RPL5, RPS27, S100A4, SERPINA1, SGK1, SKIL, SOCS6, SOD2, SRGN, TCF4, TGFBR1, TIMP1, TLR2, TMEM119, TMEM176B, TMSB4X, TNF, WTAP
Column: pnas.2123476119.sd04.xlsx-Dataset_4C-Differentially_expressed_genes_of_MGLs_and_microglia_in_organoid_vs_clusters_of_Popova_et_al_cytokine-associated_microglia

Genes (282): ADAM28, ADAP2, ADGRE1, ADORA3, AIF1, ALOX5AP, ANOS1, ANTXR1, AP1B1, AP1S2, APBB1IP, APEX1, ARHGDIB, BST2, BTF3, C1QA, C1QB, C1QC, C3, C3AR1, CAPG, CASP1, CCL2, CCL20, CCL8, CCNI, CD14, CD163, CD37, CD48, CD74, CEBPD, CH25H, CLEC7A, CMIP, CMTM3, CORO1A, COTL1, CPED1, CST3, CTSH, DOCK10, DOCK4, EBI3, EDN1, EEF1A1, EEF1B2, EEF1D, EEF2, EGR1, EIF3E, EIF3H, EIF4B, EMP3, EPSTI1, ETV5, EVI2B, FAU, FCER1G, FCGR1A, FCGR3A, FCGRT, FLOT1, FOS, FOXN3, FPR1, FSCN1, FUCA1, G0S2, GAPT, GNAI2, GNG2, GPR34, GPR84, GPSM3, GYPC, HIF1A, HLA-DRA, HMGN1, HNRNPA1, HS3ST1, HSD17B11, HTRA1, IER2, IER3, IFI30, IFNGR2, IL13RA1, IL1B, INPP5D, IPCEF1, ITM2B, ITPR2, JUNB, LACC1, LAT2, LDHA, LDHB, LGALS1, LMO2, LPCAT2, LRP1, LST1, LTA4H, LY86, LYN, MAFB, MARCKS, MCUB, MEF2C, MGAT4A, MILR1, MS4A6A, NACA, NCF1, NCF4, NFKBIZ, NINJ1, NISCH, NOP53, NPC2, NPM1, NSA2, NT5DC2, NUDT3, NUPR1, OLFML3, OLR1, ORAI2, P2RY6, PABPC1, PAG1, PGLS, PIH1D1, PLAAT3, PLTP, PNRC1, POU2F2, PPM1N, PRELID1, PREX1, PTGER4, PTPRC, PYCARD, QPRT, RAC1, RACK1, RETN, RGS1, RGS10, RGS19, RNASET2, RPL10, RPL10A, RPL11, RPL12, RPL13, RPL13A, RPL14, RPL15, RPL18, RPL18A, RPL19, RPL21, RPL22, RPL23, RPL23A, RPL24, RPL26, RPL27A, RPL28, RPL29, RPL3, RPL30, RPL31, RPL32, RPL34, RPL35, RPL35A, RPL36, RPL36A, RPL37, RPL37A, RPL38, RPL39, RPL4, RPL41, RPL5, RPL6, RPL7, RPL7A, RPL8, RPL9, RPLP0, RPLP1, RPLP2, RPS10, RPS11, RPS12, RPS13, RPS14, RPS15, RPS15A, RPS16, RPS18, RPS19, RPS2, RPS20, RPS21, RPS23, RPS24, RPS25, RPS26, RPS27, RPS27A, RPS29, RPS3, RPS3A, RPS4X, RPS5, RPS6, RPS7, RPS8, RPS9, RPSA, RUNX3, S100A4, S100A8, S100A9, S100B, SAMSN1, SCAND1, SERPINA1, SERPINB1, SERPINB6, SERPINF1, SH3KBP1, SIGLEC10, SKIL, SLC11A1, SLC25A37, SLC25A6, SLC8A1, SOCS6, SORL1, SPP1, SRA1, SRGN, ST8SIA4, STAB1, STXBP2, TCF4, TESC, TGFBR1, TGFBR2, TIMP1, TKT, TLR2, TLR7, TMEM119, TMEM176A, TMEM176B, TMIGD3, TMSB4X, TNF, TOMM20, TPI1, TPT1, TRPM2, TYMP, UBA52, UBXN1, VMO1, VNN2, VSIG4, VSIR, WAS, WIPF3, YPEL3, YWHAH, ZFHX3, ZFP36
Column: pnas.2123476119.sd04.xlsx-Dataset_4D-Differentially_expressed_genes_of_MGLs_and_microglia_in_organoid_vs_clusters_of_Popova_et_al_homeostatic_microglia

Genes (42): ANTXR1, ARF1, CCL3, CCL4L2, CD47, CD70, CD83, CD99, CMKLR1, COLEC12, DLK1, DSC2, FFAR2, GAS6, GRN, HBEGF, HLA-C, JAG1, LAMP1, LRP1, MDK, MERTK, MIF, MRC2, NAMPT, NECTIN2, NRP1, P2RY6, PLXNC1, PTN, RARRES2, SLC1A5, SORL1, SPP1, TFRC, TNF, TNFRSF10D, TNFRSF1A, TNFRSF1B, TNFSF13B, VEGFA, WNT5A
Column: pnas.2123476119.sd06.xlsx-Dataset_6A-Marker_genes_for_cell-communication_between_microglia_and_neuroectodermal_cells_generated_using_CellPhoneDB

Paper: PMC9618131 (part 4 of 4)
